Gene lists read by software from the paper's tables and supplementary files (Rummagene). Names were converted to human gene symbols, whatever the organism studied; row order is not kept.

Genes (48): ACAA1 ACBD3 ALAS2 ALDH18A1 APP ATPAF2 BCO2 CARMIL3 CASP5 CKB COPA CPT1C DHPS ETFA ETFDH FH GPX7 GRB10 HADHA HCCS HSPA13 MDH1 MIPEP MRPS11 MT-ND5 MT1B MT1E MT1G MTHFD1 NKRF NR4A1 NR4A2 P4HB PCK2 PLA2G1B RHOT1 RHOT2 RPL5 SLC25A14 SLC25A29 SLC25A37 SLC25A44 SLC40A1 SYNPR THAP3 UBB UBE2K YWHAE
Column: v1.xml-Table_1-Symbol

Genes (34): APP ATP5F1A ATP5MC2 ATP5MC3 ATP5PB COX6A1 COX6C COX7A2 COX7A2L COX7C CPT1A CPT1B CPT1C CYB5B CYB5R3 CYC1 DMAC2L GPX4 GPX7 MAOA MT-CO3 MT-ND4 MT-ND5 NDUFA9 NDUFB1 NDUFB5 NDUFB8 NDUFS1 NDUFV1 OGDH PRDX5 SDHD UQCRC1 UQCRC2
Column: v1.xml-Table_3-Gene

Paper: PMC3415708
